Gene lists read by software from the paper's tables and supplementary files (Rummagene). Names were converted to human gene symbols, whatever the organism studied; row order is not kept.

Genes (102): CYCS RPS19 STX1A ASS1 ALG8 UTP4 FOXC1 RBM28 CRAT RAD51 ABCB7 SLC9A6 ALDH4A1 ABCA3 ALG3 RPS24 PSPH ABCA1 ABHD5 SDHB SLC5A5 AP3B1 SHMT1 PGAM2 PGK1 MLH3 PRKAG2 SPTLC1 ZMPSTE24 WDR36 HSPD1 LIG1 GSK3B PIK3C3 HSFY1 HMOX1 ERCC6 PPOX FAAH RPA1 YEATS4 RPS7 SLC22A5 MVK TCP1 OPHN1 SDHA PPAT PEX7 MAT1A RCC1 ATIC CHMP4B NAGS BUB1 MSH5 STX16 MAOB NF1 PEPD UBE2B ERCC5 COX10 RAD52 TBP CTDP1 SOD1 TSEN34 ERCC2 ALG12 GCK NIPBL FOLH1 PRKAA2 DARS2 PGRMC1 GLUL POLG RPL5 ELAC2 CCT5 CTSD ADSL EIF2B1 PSMA6 PIGM PEX13 G6PD RFC2 RAN ABCC1 HSD17B4 KCTD7 IMPDH2 ODC1 ADA SEC23A MSH3 MAP2K1 TOMM40 CDC73 XPA
Column: 1741-7007-9-15-S3.XLSX-Supp_Table3_txt-Unnamed_3
Caption: in Additional file 2, and examined their gene ontology and disease associations. Of our 56**3**  Additional file 3Supplementary Table 3. Table of the 104 human genes predicted to be haploinsufficient, which are associated with an inherited disease in the Online Mendelian Inheritance in Man (OMIM) database. Genes are listed along with the related OMIM annotation and OMIM ID  Click here for file

Genes (555): WIPI2 ATP6V1F MTFMT POLR2B MAN1A2 PPAT XPA GCK PRKAA2 HDLBP RAD51 DHX38 ABCA3 HMOX1 LARP1 PSMD3 GDI2 ABHD3 ACTR8 PRKACG ELOVL2 DCP2 PSMD8 ELAC2 SLC10A7 POLR2L PASK SMPD2 EPHB3 ERCC6 UTP23 POLR3C POLR3B TUBGCP3 NOLC1 KCTD7 NF1 TM9SF2 TSEN34 SLC12A9 SLC5A5 NEK2 R3HDM2 BIN3 NOM1 EXOSC4 DPH2 YTHDF1 GINS3 SHQ1 TRMT13 TMEM165 MORF4L1 MYG1 DDX3X TSR2 RAD18 POLR2H CCNH NAGS SLC35G1 SLC25A38 DUS3L ORC5 GATB MPC2 SAMM50 OXA1L EXOSC10 COQ4 XRN1 LSM4 LETM1 PELO EIF6 SEC23A MAOB NAXE TCP1 USP12 SV2B CDK9 STT3B EXOSC5 GLUL STIMATE ZC3H14 UTP14A CCT3 SLC8B1 ATAD1 RNF20 ANAPC10 WDR45B POLR2C SFXN5 NAA35 ADSL SORCS2 YKT6 UBE2B NAXD POLG GINS2 KIF11 ELP2 RPN1 ALG3 COG3 LIPF BUD31 PDE12 ALDH4A1 OGFOD1 PAK1IP1 FRY IMMP2L TUBA4A PI4KB SUPT4H1 RHEB GAPDH ABCC1 TTC39C TRIP13 STX1B POLR3H DUS2 PEF1 GSK3B PDS5B SLC25A29 PPP6R2 AP1M1 DYNC1H1 TUBGCP2 PABPC1L2B SNRNP200 SLC25A10 PCID2 AP3B1 ORMDL1 CCT4 MLST8 SPTLC1 ZDHHC17 DENND11 ATP6V1H HSFY1 PI15 RCE1 UBA3 RUVBL1 SP3 PEX7 ADCK1 AP3D1 FOLH1 ATP5F1D IMPDH2 GPT PRKAG2 RRAGA CDC25C MLH3 GOSR1 UBE3B HHAT SUPT6H POLR2E MAP2K5 DRG2 CNOT8 LSM2 PSMD7 CAMK1 PIGO PRPF6 VPS8 MAT1A GLRX2 PIGF SDHA PUM3 ARHGDIA EIF2B1 MNAT1 GTF2H3 HEMK2 BRF1 YARS2 QPCT HSPD1 INO80 MAP2K1 ADIPOR2 RFC2 PGK1 CDK12 USP46 COQ7 BRIX1 NOL6 ZCCHC7 STX16 SLC20A1 BRD3 CAPZA2 LEO1 UBE3D PPP1CC SLC66A2 DDX51 MTOR SEC61A1 NPLOC4 CERS4 PSMD14 VPS53 GPATCH11 CDC50A NOP2 EIF3C CAD TRIP12 YPEL4 SEC24A ZNFX1 WDR43 GPN3 DDX52 TMED10 PDCD6IP PIK3C3 HSD17B4 MSH5 PSMC2 PLA2G4F PPIP5K1 PPTC7 ALG10B XPOT CTSD TKT SOX13 UNC50 ABHD1 PCSK7 PSMD13 CHMP2A OPHN1 PRPF40B KAT5 PLA2G4C MTIF2 STX1A UBQLN1 RAB6B ESD RPA1 ELOF1 RPA2 TBP ADI1 SDHB ABCB7 SLC22A5 ACTR3B PGM3 DERL2 ETF1 TVP23B OSBPL11 PLCG1 SLC25A1 SARS2 YME1L1 ERCC2 PCYT1A TBL1XR1 STXBP5L PSMC1 SLC22A13 POLR2G ATP6V0D1 HIKESHI BAZ1B EIF4A3 PSMD11 ABCA8 HGH1 TPR PLRG1 RBKS ATP13A3 GTF2B TCEA1 NOP53 WDR36 PEPD SGK2 ZMPSTE24 FOXC1 ANKRD46 PSMA6 CCT5 DCAKD CDC73 RAD52 MTHFD2 G6PD HSPA4L COX10 YIF1B DDX31 ABHD5 NOP58 ASCC3 ENOPH1 THUMPD1 SPO11 ADA SOX7 KIF3A RBBP5 ABCA9 PSMC6 IDH3G GNAI3 H2AZ2 DCPS TSR1 ATG9A PSMB2 NIT2 ACSS1 DDX47 VPS4B PSMC4 AQP1 IMPACT PCNA OSGEP UTP4 SMARCD3 ATIC KLF17 UTP3 FARS2 DDX19A PGAP3 VDAC3 TBL3 CAPZB PSMC5 USP7 BECN1 CCT7 PGAM2 NIPBL SP4 FAM86B2 MAD2L1 H3-3A EXOSC2 WDR5 REEP5 YIPF5 CLK4 SLC25A32 GFM2 AP1G1 PAF1 PEX13 SH3YL1 CAB39 SLC30A9 DCLRE1B ALG12 NIFK CLP1 PMPCA FOXK2 SMARCA2 RAN UBE2H PGRMC1 TUBG2 FAAH SNRPA1 PIGW CRAT RABGGTB MSH3 TRAPPC1 BUB1 PICALM POLR3D TIA1 PPP3CC EIF3I PEX11A UTP18 EPS15L1 SOAT1 DDX27 UCK2 FTSJ3 CYCS RCC1 JUNB PAPOLA HDHD5 PSMB4 NDUFAB1 SEC14L2 MAPK7 RUVBL2 CTPS2 PSMD4 PDP1 COPE ATP5F1B MOCS3 PES1 PRMT5 DIAPH3 PSMD1 ING3 SPHK1 KDM6A HMGCS1 DOHH NCBP2 CALM3 DDX56 SOD1 OSGEPL1 SLC9A6 MSRA ASF1B PRDX1 SLC25A47 RRP15 PPOX SAE1 SHMT1 RAB1A ATP6V1D POLR2I POLR2F ATXN2L CHTF18 ABCA1 HM13 SEC13 NSUN5 ATG5 GAS7 BCAP31 TRMT1 RRP9 TOMM40 PSMA7 LIG1 CYB5R1 SLC39A2 ABTB1 VTI1A VAPA SETD6 PARS2 CIAO3 MPC1 ACOT8 ERCC5 SLC39A6 RBM28 CTDP1 TATDN1 POLR3K CSNK1G2 C2orf76 ZNF281 COG4 ZNF763 OSBP DDX18 TPK1 TLDC2 POLR3A NARS2 IDI1 DDX6 TOMM70 HSPA8 H4C15 PLPBP GSPT1 NOP56 LSM3 ATP10B CPSF3 MTREX CWH43 DHDDS COX5A YEATS4 ODC1 POMP EXOC2 EIF3G IP6K1 ACP1 RBBP4 WDR48 CCT2 DARS2 NGRN NME1-NME2 PSMC3 GTPBP4 PSMB1 REV1 ASS1 IBA57 ACSS2 SMARCD1 CKS2 CHMP4B PIGM TXN RAB5C MRTO4 NFU1 COX17 ENPP5 PSPH NOL10 CSNK1G3 ALG8 CORO6 KRABD2 H2AC19 PRDX2 SRM BAZ1A BHMT2 MED6 MVK SF3B1 SUPT16H GABARAPL1 UBE2G2 STX5
Column: 1741-7007-9-15-S2.XLSX-Supp_Table2_txt-Unnamed_3
Caption: phenotype of their yeast orthologues (using unique yeast-human orthologue matches), listed in Additional file **2**  Additional file 2Supplementary Table 2. Table of the 563 human genes predicted, on the basis of the yeast orthologue phenotype, to be haploinsufficient. Genes are listed along with their gene ontology functional annotation, and that of the yeast orthologue  Click here for file

Paper: PMC3058074
